Source: Rummagene, which extracts columns of genes from supplementary tables. Genes are given as human symbols even where the study used another organism, and not in the table's order.

Genes (24): FGF2, IL3, IL17F, FGF1, KITLG, IL10, CD40LG, IL13, IL31, IL7, IL2, IL6, CNTF, IL22, CCN2, PDGFA, IL5, IL17A, TSLP, LIF, IL4, IL15, IL11, TNFSF13B
Column: ijms-20-05147.nxml--Cytokine
Caption: cleave several of the most potent TH2 promoting cytokines, including IL-18, IL-33, and TSLP (**Table 1**)  Summary of the results from the cleavage analysis of cytokines and chemokines by the human and mouse tryptases and the hMC chymase (HC)IL-4IL-5IL-10TSLPIL-13SCFIL-3IL-31GM-CSFM-CSFG-CSFTGF- β3TNF-αIL-6IL-11LIFIL-2IFN-γIL-15IL-12IL-20IL-7IL-21IL-16VEGF-AVEGF-121PDGF-APDGF-BBMP-2CTGFFGF-1FGF-2IL-17AIL-17FIL-22CD40LBAFFIL-19sIL-6RCNTF

Paper: PMC6834136
